Paper: PMC9951500
Source: Rummagene, which extracts columns of genes from supplementary tables. Genes are given as human symbols even where the study used another organism, and not in the table's order.

Column: 13062_2022_Article_352.nxml--Symbol
Caption: in the high-expression group when the P-value was < 0.05 (Fig. 9A–G and Table **2**)  Prognostic value of the eight mRNAs in patients with esophageal adenocarcinomaASAP3BCL2L2LMF1PPM1LPTPN21SLC18A2ELAVL2NR3C2
Genes (8): ASAP3 BCL2L2 ELAVL2 LMF1 NR3C2 PPM1L PTPN21 SLC18A2

Column: 13062_2022_352_MOESM3_ESM.docx-0-Symbol
Caption: had a hazard ratio of > 1 and were considered prognostic risk factors (Fig. **3**)  Additional file 3. Supplementary Material
Genes (10): CPEB3 ECHDC2 KCNJ15 MYO9A NT5C1B PRKACB REEP1 RPS6KA5 SCNN1G THRB
